Paper: PMC12539401
Gene lists read by software from the paper's tables and supplementary files (Rummagene). Names were converted to human gene symbols, whatever the organism studied; row order is not kept.

Column: main.nxml-Table_1-Association_direction_Clinical_relevance; main.nxml-Table_2-Unnamed_0; mmc1.pdf-0-Gene; mmc1.pdf-5-Unnamed_0
Genes (6): IL6R IL12A TYK2 IL6 IL12B IL23A

Column: mmc1.pdf-7-TYK2
Genes (5): IL6 IL23A IL12A IL12B IL6R
